Paper: PMC11821970
Gene lists read by software from the paper's tables and supplementary files (Rummagene). Names were converted to human gene symbols, whatever the organism studied; row order is not kept.

Column: fimmu-16-1494446.nxml-Table_2-Protein
Genes (10): ALX1, DPPA2, DPPA3, GPA33, LIPI, MAGEA4, SRC, SUB1, TPBG, XAGE3

Column: DataSheet1.docx-0-Supplementary_Table_S1a_Layout_of_384-well_Plate_for_the_CT100_Printing_Design_Plate_1_of_2_3
Genes (18): GAGE1, GAGE2A, GAGE5, GAGE6, GAGE7, GRWD1, HORMAD1, LDHC, LEMD1, LIPI, MAGEA1, MAGEA10, MAGEA11, MAGEA2, MAGEA3, MAGEB1, MAGEB5, MAGEB6

Column: DataSheet1.docx-0-Supplementary_Table_S1a_Layout_of_384-well_Plate_for_the_CT100_Printing_Design_Plate_1_of_2_5
Genes (14): MICA, NFX1, NLRP4, OIP5, PBK, PMEL, RELT, ROPN1, SPANXA1, SPANXB1, SPANXC, SPANXD, SPO11, TDRD6

Column: DataSheet1.docx-1-Supplementary_Table_S1b_Layout_of_384-well_Plate_for_the_CT100_Printing_Design_Plate_2_of_2_1
Genes (19): AKT1, CDK2, CDK4, CDK7, FES, FGFR2, MAPK1, MAPK3, PRKCZ, SPMAP2, SSX4, SYCE1, SYCP1, TPTE, TSSK6, TYR, XAGE2, ZHX2, ZNF165

Column: DataSheet1.docx-1-Supplementary_Table_S1b_Layout_of_384-well_Plate_for_the_CT100_Printing_Design_Plate_2_of_2_3
Genes (10): ACVR2A, ACVR2B, CDC25A, CREB1, CTNNB1, ITGB1, MAP9, PIM1, SOX2, XAGE1B

Column: DataSheet1.docx-5-Supplementary_Table_S5_Results_of_Western_blot_analysis_of_proteins_in_the_custom_PDAC_array_1
Genes (11): ALX1, CEACAM1, DPPA2, DPPA3, GPA33, LIPI, MAGEA4, SRC, SUB1, TPBG, XAGE3
